Source: Rummagene, which extracts columns of genes from supplementary tables. Genes are given as human symbols even where the study used another organism, and not in the table's order.

Genes (18): C4A ARC CASP8 PTPRC CLEC7A CTSS CD14 C3 AIM2 CD68 CCL1 CD84 BLNK C5AR1 DOCK2 CD74 C3AR1 CD36
Column: micromachines-14-01902.nxml--Custom
Caption: the NanoString nCounter for bulk gene analysis using a customized panel of 152 genes (**Table 1**)  A complete list of neuroinflammatory and oxidative stress genes of interest that were utilized in this study. Here we list the 152 genes examined in rat brain tissue in this study using a combination of custom genes, preset genes from NanoString, and housekeeping genes in their respective columns. Genes highlighted in yellow are directly involved in the antioxidant NRF2 pathway, with which DMF is hypothesized to interactErcc6FCER1GFCGR2BGFAPGSTA1Gsta2GSTM2Hmox1Il1bIL2RGIRAK4IRF7ITGAMKEAP1LILRB4AMMP12MPEG1Nfe2l2Noxa1Nqo1

Genes (12): GFAP ITGAM KEAP1 IRAK4 MMP12 GSTA1 MPEG1 FCER1G FCGR2B IRF7 GSTM2 IL2RG
Column: micromachines-14-01902.nxml--NanoString

Paper: PMC10609067
